Paper: PMC4578038
Gene lists read by software from the paper's tables and supplementary files (Rummagene). Names were converted to human gene symbols, whatever the organism studied; row order is not kept.

Column: kjim-30-5-719.nxml--Gene_or_closest_gene
Caption: significantly associated with telomere length following adjustments for age, gender, and pack-years of smoking (**Table 2**)  Association between 17 polymorphisms and telomere lengthJPTaCELF4MYNNOBFC1PELI2SLC44A4TERCTERTWDR65ZNF676ZNF729
Genes (9): ZNF676 CFAP57 STN1 MYNN SLC44A4 ZNF729 TERT PELI2 CELF4
